Paper: PMC6709296
Source: Rummagene, which extracts columns of genes from supplementary tables. Genes are given as human symbols even where the study used another organism, and not in the table's order.

Column: medi-98-e16451-s001.docx-0-Gene
Caption: Supplemental Digital Content
Genes (7): CDKN2A, ERBB2, FGFR3, HRAS, PIK3CA, STAG2, TSC1

Column: medi-98-e16451-s001.docx-0-Gene_1
Caption: Supplemental Digital Content
Genes (6): ARID1A, CREBBP, ERBB3, FGFR1, NF1, TP53

Column: medi-98-e16451-s001.docx-1-Gene
Caption: Supplemental Digital Content
Genes (13): ARID1A, CDKN2A, CREBBP, ERBB2, ERBB3, FGFR1, FGFR3, HRAS, NF1, PIK3CA, STAG2, TP53, TSC1
